Gene lists read by software from the paper's tables and supplementary files (Rummagene). Names were converted to human gene symbols, whatever the organism studied; row order is not kept.

Genes (91): NKX6-1, QPCT, EEF1AKMT2, PPM1K, HBM, OLIG1, GABRA2, ZNF398, CCDC177, PDE6B, SSTR1, OTX2, LRRC34, INPP5B, GDNF, GSTM5, SNCA, RAD9B, TRPM2, FBXO31, GM2A, EGFLAM, SNTB1, TCF4, OSBPL7, DBNDD2, RAI1, G0S2, SPATA2L, PFKFB2, CCNL1, NPFFR1, ADARB2, OSTM1, OXGR1, TRIM4, PCDHA1, AAGAB, GCLM, RNF180, TSPOAP1, DRC2, CFAP96, SHISA2, ARB2A, UNC13A, CPSF7, JRK, GALNT16, YWHAZ, SLC27A1, ALDH1A3, ZNF608, SPATA7, CUEDC1, COX7C, RPS6KC1, NDUFA2, MYH14, BAK1, HDAC5, GPRC5C, CD8A, KDM6B, PSMC1, IFTAP, KCNJ12, PDE4D, TACR3, FRS3, CYP26B1, ISOC2, DHH, UPF3A, PAX5, EPB41L4A, FAAP20, TTC23, LIN7B, WDR47, GTPBP10, HNRNPF, KIF6, MYL5, CTNND2, ATP5MC2, THUMPD3, CARMIL2, RNF185, NOXO1, GDAP1L1
Column: pyad057_suppl_supplementary_table_s2.xlsx-Sheet1-Unnamed_4
Caption: of suicide patients with depression compared with healthy controls screened in the BA11 region (**supplemental Table 2**)  Click here for additional data file

Genes (102): GSTM5, YWHAZ, CFAP96, OXGR1, RAI1, CCDC177, SNTB1, LRRC34, CCNL1, EEF1AKMT2, NKX6-1, COX7C, GPRC5C, CTNND2, FOXO6, HBM, FRS3, RAD9B, JRK, OSTM1, QPCT, SPATA2L, ALDH1A3, MYL5, NOXO1, NAALAD2, HNRNPF, CPSF7, IFTAP, KCNJ12, GABRA2, OLIG1, MYOM2, SHISA2, MAGI1, MYH14, CD8A, DBNDD2, INPP5B, TRIM4, NDUFA2, OSBPL7, HDAC5, GALNT16, DRC2, TTC23, GTPBP10, SLC27A1, FBXO17, AAGAB, SSTR1, PCDHA1, NPFFR1, LIN7B, MEGF11, OR2I1, BAK1, EGFLAM, CUEDC1, ATP5MC2, PPM1K, ZNF398, G0S2, PDE6B, KIF6, TCF4, GDNF, PFKFB2, TSPOAP1, ARB2A, WDR47, UNC13A, OCA2, SPATA7, GDAP1L1, SYNGAP1, DHH, GCLM, KDM6B, THUMPD3, PDE4D, OTX2, TACR3, TRPM2, CARMIL2, RNF185, EPB41L4A, ZNF608, FAAP20, LY6G5C, PAX5, GM2A, FBXO31, SNCA, RNF180, ADARB2, UPF3A, RPS6KC1, ISOC2, CYP26B1, EHMT2, PSMC1
Column: pyad057_suppl_supplementary_table_s2.xlsx-Sheet1-Unnamed_5
Caption: of suicide patients with depression compared with healthy controls screened in the BA11 region (**supplemental Table 2**)  Click here for additional data file

Genes (299): HDLBP, RPL10A, PFDN2, PRKDC, RPL22, TIMM10, OSTF1, CPSF6, PTN, STOX2, CERS6, ARHGAP21, RGCC, TUB, S100A6, WDR82, CBX6, NECAB1, RPL35A, PSMC3, NPTX1, RPL5, TLK1, RPL3, CREBL2, TRAPPC6B, HPCAL4, GHITM, NSMF, RASSF2, PSMB7, MAP7, RPL41, DIRAS1, ZEB2, EIF4B, YBX1, CHD5, FNDC3A, YWHAZ, NIN, PSD3, HIPK1, RPL24, HS6ST3, USP25, BCL2L2, SUCLA2, PDZD4, NCEH1, SLC6A1, DDX6, NUCKS1, DMTN, ARPP21, ATXN7L3, MRAS, GPRASP1, WDFY3, GRIK2, CAPRIN1, KIF5A, MOAP1, HUWE1, CTSB, PTK2B, ATP2B1, KIAA1191, RAB14, ENSA, KIF5B, NBEA, UQCRQ, KHDRBS1, YWHAB, DDAH1, EDF1, TPI1, YLPM1, SPTBN1, MLLT11, NAP1L2, KIAA0232, NCAN, LDHB, ZCCHC17, TMED10, PRDX6, RBM6, STT3B, POMP, RALYL, GNG2, OSBPL8, ASH1L, SGTB, NTM, CDC37, RPL14, JAKMIP2, PPP1R9A, NDRG3, ATP1B3, PAQR8, ANXA7, VPS13C, ASAH1, CADM2, CADM4, SETD2, SYT4, ATF2, TCEAL5, MAPK1, UQCRH, MMD, SNCB, ZNF664, DST, AKAP9, ELAVL2, VEZT, FKBP8, MRPL35, TMT1A, GTF3C6, GOLGB1, UBL3, GABRA5, RPL4, RPL34, SBNO1, SLC39A10, CTNNA2, ST13, KCNQ5, SH3BGRL, FLRT2, ATCAY, SIPA1L1, ENO1, POMK, PPP1R12A, CEND1, DCLK2, HIVEP2, BRINP1, DDRGK1, SYNE1, PMP2, IPCEF1, NDUFAB1, RPL19, ACBD5, PSPC1, CCNI, PKP4, GRSF1, MPC1, ME2, ATF4, NR1D2, CLTB, DGKB, SCN2A, PPP1R9B, SYP, CMPK1, GAD2, ANXA6, ZFAND5, UBE2D3, SHC3, DENR, CKB, CAMTA1, TCEAL2, MDH1, CNR1, ATPAF1, HMGB1, NSA2, MRFAP1, DDX17, REEP5, SVOP, MPDZ, RPL12, WNK1, DOCK9, KLHDC3, SPCS1, PINK1, RPS8, SMIM13, HINT3, CDKL5, ABI1, COX5B, GPR158, VTI1B, BTRC, PPIL4, RAB15, USP12, STX1A, PHYHIPL, CALM2, ZBTB4, FGFR1OP2, RPL6, GCC2, BIRC6, PNRC1, SCG5, ABR, DMD, TSC22D1, KCNJ10, ARLN, NDN, SGIP1, ZNF106, GNAZ, SPTBN2, MRPL51, STXBP1, DEK, WBP4, HNRNPDL, ANKMY2, ALKBH5, SEC62, NALCN, RABGAP1, PDE4DIP, AFF4, TIMP3, KALRN, GABRB1, NUCLEOLIN, TRIM33, ITM2B, TAGLN3, PPP3CA, CAMSAP2, ATP6V0E2, UHMK1, GPX4, STAU1, PDHA1, ACP1, SLC1A3, GABARAPL1, GLRB, EHBP1, DIO2, HIPK3, RAP2A, ARL1, PCDH7, LRRC7, BCLAF1, PKIA, SLC25A4, ZEB1, EDIL3, SRSF6, NEFH, SST, CLDND1, DLG4, TRAK2, ARHGEF25, NCS1, KLF9, SETX, BRSK1, LRP1, ADAM23, CDK14, QDPR, TP53BP1, GUK1, FBXO34, UBLCP1, BTBD3, RUNDC3A, RABGAP1L, SPIN1, YPEL5, SNX10, CDC42BPB, EIF4A2, ANKRD17, EIF1, ITFG1, JAK1, CPLX2
Column: pyad057_suppl_supplementary_table_s4.xlsx-supplemental_table_S4-Supplemental_Table_4_Differential_genes_associated_with_cell_specificity_in_Bulk_RNA_data
Caption: (Fig. 4). In addition, we identified 312 differential genes associated with cell type specificity (**supplementary Table 4**)  Click here for additional data file

Genes (1090): RMND5B, TTLL1, OR5B12, TFDP1, COG1, HNRNPD, AGO4, ADAMTSL1, CASP5, FAM194C, AADAC, NEURL1B, RSL1D1, PLN, SCN4B, ACAP2, RHOQ, HAS1, ANXA6, UXS1, POLR3G, OR52D1, FGD5, IFI16, MYO15A, STK17A, AFG3L2, ADORA1, TRMT6, GRM2, FMOD, GIT2, ASIC3, GRN, RAB7A, ANKRD35, CAPZA3, SPC24, STAP1, NUMBL, GALNTL5, DYNAP, NT5C3B, LAMTOR2, CIMAP1B, CA8, TBC1D24, HAO1, TDRD12, GP2, HERC3, RAD51B, CFAP96, NDUFB2, PYGB, FAM184A, BMP8A, ECEL1, PKM, DLX3, ADD1, LTBP2, TREM1, CDCA7, FCER1A, CLEC2A, DHPS, HTR3B, CDC50B, FSHB, PELI1, GPR35, ZP4, ADCY10, PPIC, ZBTB32, PAWR, CNTN6, PREP, SLC6A12, LTN1, TNFSF4, FANK1, CKMT1B, MISP, INSL3, HSPB6, PRR12, TOMM20, LPP, FLYWCH1, SYVN1, UAP1L1, SLC15A5, PLCD3, CCDC73, MAN1C1, SOX13, CD302, SAXO1, TMEM176A, XDH, CCDC142, ZFAND6, GNAT1, MROH2B, C4orf50, AMZ2, BRMS1, NEURL1, CFAP61, SPATA19, BARX2, WAPL, JARID2, ZNRF2, ITGB3BP, QRICH1, UFSP1, ATP1B2, SCARA3, ABCA9, C1orf53, RUFY4, POLD4, ZIC2, SRSF3, GFRA4, C2orf66, IL18BP, PRDM4, MAP4K4, SHCBP1L, PYGO2, MRPL48, KRTAP11-1, CHST8, PIKFYVE, SP140, HPGD, MLLT1, FBXW10, NEUROD6, SCN7A, RLIG1, IGF1, FOXK2, OR2L13, KIRREL3, TMEM132B, PPARG, LRP2, MRPS22, SCN3A, ARB2A, MYH9, ZNRF3, DIAPH3, IGFL4, MYO1D, LIX1, KCNN3, DAB2, TNK2, LPAR3, MYCBP, FXYD1, DLC1, IMPA2, RAB1A, PRRX1, FCRL1, NLRP8, PMPCA, MFAP2, TRPM8, CLINT1, C16orf96, ISOC1, HSH2D, LPIN2, HSD3B7, NPTX2, PRSS55, HSPB2, DHX33, EFTUD2, FRMPD2, SLC41A2, ZFYVE27, STRN3, FARP1, EEPD1, ZNF169, ABCG2, CCDC116, SCN1B, KLHL5, CHST10, NCKAP1L, ARL5A, CPNE1, CALY, SLC25A41, EHD1, EFCAB11, TANC2, RNF145, CRTAP, RSF1, BLM, BRI3, MMP26, RFTN1, ECE1, CEBPZOS, ATP2B2, NPHP4, DCTN2, DMBT1, PLA2G2C, BAHD1, LPXN, CHUK, LYRM4, DDR2, IKZF5, KDR, CD9, SCGB1D4, SLC2A9, METAP1, SLC36A4, TSPAN1, CCKAR, ENO1, ZMYM1, CRLF3, ICOS, HESX1, DUSP3, THEM5, NFKBIA, EDF1, SSR3, EFHD2, BBC3, MLLT11, CYP20A1, MCM6, ERICH5, PLCB3, EGF, RIMOC1, BCL6, RNFT2, CCDC121, NUGGC, COMP, C8B, LRRC55, TPST1, RILPL1, FOXL2NB, TLCD1, IGFBP7, S100A9, KCNJ13, DDIAS, OAZ2, GTSE1, DFFB, SOX6, RWDD2B, TMEM252, FLG, ZNF350, MAP4K3, EGFLAM, PIEZO1, CDX1, IQCH, ITPR1, TRIM43, NR2C2, MAFF, HORMAD1, SLC46A3, IL12A, SEC14L4, ALOX12, AGRP, GPHB5, CYGB, HCAR1, RASD1, CD84, HYI, KNCN, ARMC2, PSMB2, FAM163B, RBPJL, GTF2IRD2B, LOXL3, GALNT15, FAM217A, CNOT6L, GPC6, WFDC2, ZFHX3, LCAT, OXER1, NF2, GPR65, AMN1, PBX1, SNRPN, ACVR2A, BCL9, PHLPP2, CELSR3, NOTCH2, FBP2, HLA-DRB5, ZNF793, SMPD4, DOK2, ZFYVE21, MMRN1, GPAT2, UCN, CFAP221, ESPNL, DLGAP4, MSH4, SPTBN2, SERPINB13, SEC23A, KCNS2, PARD6B, TGM5, KIAA1586, AGO3, SHISA3, PALB2, TRIO, C1orf35, ESM1, PAN2, OXLD1, RRAD, TNNT1, ZAR1L, ITGB2, SPESP1, SLCO3A1, SLC22A2, ICAM4, TRIM66, TMTC4, ATP7B, DOCK2, OR2M4, OSM, TGFBR1, VWA5B1, TAB2, CCDC88B, SPATA33, ARRDC3, GPR176, NFIL3, CYSLTR2, SLC12A1, HNRNPLL, ABHD17C, TECTA, C1GALT1C1L, CENPC, AUP1, GALR3, NPEPPS, SAMD3, MPPE1, CCDC148, CCR3, TMEM51, CRYAA, SNX33, POPDC3, SIPA1, HDAC2, HIVEP2, GRB10, CHRNA6, PROCA1, CERS6, MRRF, P2RY13, DDAH1, OPRM1, ZMYND8, COX7A2L, BNC2, VSIG2, PPP1R21, PRKCZ, SLC24A3, CDKL4, LRRC59, VPS13D, TRPA1, APBB2, ATP1A2, POU6F1, CYP4F11, SCAPER, DDX43, NECAB1, SIGLEC10, PDE1B, ENTPD4, FOLR2, B4GALNT4, GBX2, GRB14, TAS1R1, CLEC4D, ARGFX, AAAS, VIPR2, CA1, RUNX1T1, NOX3, ECHS1, ZNF32, MAB21L2, USP28, THYN1, CFH, CSF3R, RAB37, TNRC6C, CLEC18A, UBE2E3, TBC1D4, MYO10, ZSCAN29, ENPP6, DEK, LGI2, MRO, XKR7, LECT2, NUDT6, KIAA0586, D2HGDH, SERPING1, IL6R, PTRHD1, TMCO6, MMP16, SLCO2B1, CREB3L2, STXBP2, FRRS1L, IGSF21, CLIC6, NRG4, TEX101, VASH2, SELE, KCNG2, TMEM169, VANGL1, FRYL, NRTN, TICRR, SPPL3, PGP, FSIP2, SLCO4A1, RAD52, FN1, F2RL2, NID2, RAB40B, GBP6, CYP4B1, MUC7, LHFPL2, NAP1L1, PRKDC, PHC3, DNM3, ARL5C, ENOPH1, C6orf141, FAM107B, ICAM1, PCDHB3, OPA1, ZSCAN23, HENMT1, C7, ZNF514, ZDHHC14, BMPR2, MFAP3, FNBP1, ADRB2, TRIM38, MTERF1, CD3E, DRD1, MYO16, BLK, PRICKLE1, LIPM, ULK1, SFSWAP, CYP4V2, APOBEC3F, CTDSPL2, BMI1, NAGS, SGPL1, TUBB2B, AP1AR, CCDC149, KCTD16, IL24, C5orf47, ZIC4, CHSY3, SPATS2L, PODXL, ABHD2, ICAM2, TATDN1, NEB, C19orf33, TLR1, SLC35A5, GDI2, TDRD7, CSMD3, TUBAL3, METTL21A, ZMPSTE24, CHST6, RRM2B, CDH17, TMTC2, MMP2, GSTM3, ZAP70, ACSBG1, SLC26A1, SGCA, DBX2, KIFC2, TENM4, ZRANB3, ANXA1, PSMD1, NHLH1, AHNAK, ATN1, LRRC8E, CHPT1, BBS2, PRKCB, CCDC86, MPO, ALG12, GSTA1, FRAS1, MFSD6L, DSCAML1, FBXO25, CCDC152, CYTH4, CD101, SESN1, LMTK3, BPTF, NNAT, SPTB, EPN1, FOXI1, PDRG1, NACC2, WDR97, PCED1B, RPTOR, ZNF559, TSC1, CEMP1, MSANTD3-TMEFF1, ZNF627, FAM135B, SLC22A6, SCUBE2, LRRC53, ADGRF5, CLMP, PITPNM2, TSPAN32, MAEL, SRCAP, TYRP1, DOCK7, FREM1, APOF, LRP1B, TH, CLMN, DNAH9, DACT2, MDH2, LEMD2, MYL9, CLASRP, MSI2, ODF1, IBA57, RBP2, RBM4B, SLC2A14, ACTR3, CD300A, NR1H3, TSPAN19, RXFP2, PYM1, USF2, POMGNT2, IRF2, PCDHB12, SPATA6L, TFDP2, NEGR1, CSTA, ASPA, LGR4, PMS1, LRRD1, LSMEM1, CYP4F2, KLRC4-KLRK1, PXDNL, ZNF783, FASTKD3, RYR2, KLC3, CRYAB, EVC, ANKFN1, PTPRA, DEPDC1, EMP1, PTCD3, VSX1, CYP27A1, NKAIN1, DPYSL2, NBAS, NPVF, FNIP1, SLC29A3, JAK3, DOK5, C3orf70, TSPAN5, KAZALD1, PKN1, E2F6, LRRK2, TYK2, SLA, HMGB2, FAM227A, SMYD2, KIAA1217, SLC6A17, AFAP1, BCHE, PROX1, ETV3L, G6PC3, TTC28, LNX2, STRIP2, KIAA1614, ATP1A4, CRYGN, LGMN, SLAMF8, ATP8B4, CNNM3, PLAC9, PASK, ERAP2, ZNF44, MTSS1, RNF146, PIWIL4, ACTR5, MYOM3, TPCN1, FKBP15, RNF215, EMX2, CTPS1, ADAMTS6, CXCL13, WDR47, SYNGR4, CASZ1, RAB13, NUDCD1, TMEM154, PCDHGA1, EML6, RBM42, TRPM6, LGALS3BP, VPS9D1, NEK5, TCF25, SLC5A4, UNC5D, CDS1, PTK6, LTBP1, CPA2, FBXO48, NPRL3, RRAGD, SYT16, B3GNT8, MRPS27, TSPEAR, SLFN14, ADK, ACADSB, SOD3, SLC9D1, KISS1, REXO1, ZNF578, TSC22D1, EZH1, KCNS1, CORO2A, UTP3, CNTNAP3, XAF1, HDAC10, ENPP2, RIPK1, ERICH6B, SLC18A1, RAB5B, PSMA5, PDE6A, NKD1, DHX57, PPIE, C12orf71, CLDN4, FANCD2OS, RSRC2, SLC6A20, KCNIP2, PABPC4, KLK7, TBC1D10C, SLC10A6, SPIN1, METTL21C, SREBF1, SAMD9, STEAP3, DCUN1D5, NEBL, BCL6B, RUBCN, PSAPL1, LRTM1, C5orf46, NUP93, NDUFS6, GLI3, SSBP2, HIGD1C, C8orf82, PRSS54, NCAPD3, KDELR3, AFP, MFNG, RNF216, ITLN2, PSMA8, PDGFRL, OR4N2, GARIN1A, FUT7, PHYHIP, VN1R2, LETMD1, GREB1, ORMDL3, EFHD1, PLEKHA1, TCP11L2, GLDC, C2CD5, ZNF277, LGI1, ARHGAP15, TMEM198, PTPRU, PKP3, PPP1R14C, ANK2, NET1, LCN8, TMEM54, SPATA31H1, PPM1E, AHRR, SNX20, PER3, FARS2, ZBTB40, COMMD9, SLC37A3, RUNDC3A, HPX, CSF2RB, MRPS5, NCMAP, SMARCD3, CYP8B1, KRT84, FMO2, CAPSL, LRRC66, KMT2C, PYCARD, MAP2, MCM5, PLEKHA5, XRRA1, TSPAN16, PILRB, KIAA0513, PREX1, CRYBA4, ZNF837, GINS3, IFIT1B, CARD11, CD34, ABTB2, ACTN3, GPR153, RNF175, LMNA, ZNF462, MMP24, IPCEF1, OMD, KIF14, CAND1, GAD2, MAP7D1, RBM44, CCDC17, SENP6, HK3, MRGPRE, CHI3L2, TMCC2, PPP4R2, RPS10, APOL2, GAB4, GLRA1, NRG1, INPP5A, GRHL3, PTCHD4, CASQ1, KREMEN2, COQ10A, RNF34, PFDN1, RDH14, ERVMER34-1, FBLN5, SPATA20, MSL1, ENDOU, TCTA, KRT71, FABP7, KLRD1, MFAP4, TNNI3K, LRRCC1, IRS2, FBXW5, SEMA4A, ERCC1, EEF2KMT, VAX2, ATOSA, SKIC8, HSF2BP, PF4, PLA2G2D, NRSN1, TAGLN2, SLMAP, MED23, CELA2A, NUCLEOLIN, CC2D2B, BLTP3B, GADL1, TMEM126A, RTN1, HSD3B2, SSC4D, SPINK9, MSS51, USH2A, PYROXD2, NXPE2, SLC12A6, EXOC3, SYNPO2, RHCG, TMIGD1, SHISA6, C17orf107, CCDC54, IFT25, PDSS2, TEX29, ARHGAP8, IGDCC3, FAM78B, ANP32D, ASTN2, PPP2R2D, LCP2, COLGALT1, AURKAIP1, IGF1R, ARHGAP29, NKAIN3, ZC3H7B, BAG3, NCKAP5, MAP6D1, SNX19, DSG2, SIRT7, SCNN1G, HTRA3, OR10AD1, MEIS3, POM121, DPCD, HOXB2, CTSD, ETV4, PILRA, SH2D3A, GLCCI1, AFF4, CACNG3, CCL17, BRINP1, SCN4A, CDH26, TMEM259, DIS3L, CDC73, RIC1, ZNF20, CTLA4, IFT140, FOXD4L1, CHRNA3, RYR3, MPPED2, STX19, ZBTB47, GPR85, CYP27B1, GOT1L1, SYNDIG1, NAT1, SCYL1, VNN2, PITPNB, NMUR2, ZNF728, ENOX1, RAP1A, CCDC180, HLX, DOCK6, PRR36, TULP4, TXNL4A, PTGES3L-AARSD1, FNDC1, ADTRP, SPINK5, CST7, PDCD6, SCNN1B, DERA, OXT, FAM228B, NDUFB1, ST3GAL1, GTF2A2, C3AR1, EPS8L1, PHF3, ADAM28, STK31, DNAJC5G, IL20RB, RASSF6, NRXN3, UTP23, PLXNB1, EPB41L1, C12orf75, DRG1, OR2W3, GARIN3, TRAM2, GSDMB, KCNQ4, WFIKKN2, TMEM68, LXN, NPR2, VDAC1, PHYHD1, MOCS1, EYA4, GAPVD1, LY86, UCK2, RNF223, INPPL1, SRM, GOLGA1, EIF2B1, ITPRIP, UTS2B, PSME3, PPM1K, EPM2A, PRSS36, ZNF862, ASCL5, EMC8, TOR4A, MCIDAS, CRYGA, IST1, C3orf22, TEX38, ANKRD30BL, GULP1, SYNM, EPHB1
Column: pyad057_suppl_supplementary_table_s5.xlsx-cpg_degene_sui1-Unnamed_1
Caption: At the same time, 1095 differential genes related to cell type specificity were identified (**supplementary Table 5**)  Click here for additional data file

Genes (222): RRP1, CBFA2T3, PLEKHD1, TAFA5, DNAAF2, ZIC1, KIRREL3, PLXDC2, ACAD9, LOX, ATP2A1, RYR2, DPYD, ITPKB, SHC2, CAPZB, OSBPL5, P3H3, CD82, RAD51B, HTT, TSPAN4, VPS51, PDLIM3, TOP1MT, RASGRP2, BCAS4, FARS2, ALPL, ADGRB3, PTGES2, ESRRG, TMEM60, MMP17, TMEM175, RHOQ, R3HDM1, NHSL3, LEFTY1, TRPM2, PHYHIPL, TNIK, NOP56, NELFA, ERI3, HS6ST1, ATXN7, PEBP4, MICOS10, CFAP77, NECAB2, GRIN3B, TMEM169, JAG2, NECTIN4, HNRNPF, AFAP1, ECRG4, GABRB1, TENT5A, MAP1A, NRN1, EVA1A, PITPNM2, GNMT, SEMA6B, PUS7, MICU2, KLF17, RAPGEF4, PCDHA9, PGAP2, RBM45, PTGES3, KHDRBS1, PKMYT1, STK3, NMT2, DCDC1, SCYL3, SPTBN2, CPNE7, WWTR1, CARD11, IQCJ, CFAP57, PXYLP1, ZC2HC1A, ANGPT1, IL15, RGS9, ZNF664, CENPU, JAKMIP3, IDUA, GANAB, MNMIP1, DPYSL3, LCA5, TMEM221, RBCK1, PRPF40B, FREM1, ERCC6L2, SPTB, TFRC, INTS11, S1PR3, MSC, SETDB2, SHANK1, MYO5A, RPS6KA2, STK24, BCAM, RASEF, RCE1, RIMBP2, GPT2, ZC3H8, BRD1, LRP8, GALE, TM9SF2, JCAD, STK32C, CARS2, DENND3, FRK, PRKG2, TSNARE1, SMC6, RERE, ZC3H7B, DAW1, CHRNA7, SLN, CCNI, ZSCAN21, ROR1, RTN4R, KIF17, NUDT22, CDK10, SH2B2, DPYSL4, EFHD1, ASIC2, PXDN, TTLL11, LRRC20, ZNF497, SHISA5, RAMP2, CDH22, TP53TG5, ZKSCAN3, SLC16A9, IL1A, EIPR1, SPG7, TMEM88, ARHGEF4, N4BP2L1, STK33, FIZ1, CAMKK1, RPAP2, OLFM1, MYL5, CERT1, KIFC3, ZNF469, KIF3B, CTNND2, ZNF385C, TFPI2, ARHGAP26, MAD1L1, ANAPC7, SLC8A3, MKNK1, NABP2, ZNF786, DAB1, SFT2D2, DNAJC17, CSMD1, TRERF1, GRM7, XKR4, PRMT2, WWC2, INKA2, ZNF558, L3MBTL1, EFHB, HIPK4, PTGFRN, CSAD, ST3GAL2, CELSR3, FLNC, TRIO, CDNF, PTPA, AVPR1A, SRC, NAA38, DNAAF4, STPG4, SLC22A17, ITGA6, TMEM54, ZFP36L1, MCF2L, DLG2, ZSCAN2, LRP1B, GJB2, MAP3K10, PIGS
Column: pyad057_suppl_supplementary_table_s3.xlsx-Sheet1-Unnamed_3; pyad057_suppl_supplementary_table_s3.xlsx-Sheet1-Unnamed_4
Caption: 591 CpG sites in the intron region and 461 sites in the promoter region (**supplemental Table 3**)  Click here for additional data file

Genes (25): CLCN2, DOCK1, CHRNA2, CPSF1, DIP2C, SOX14, FGF3, ARHGAP39, FRAS1, ZNF605, SPATA6, AKAP7, NSF, GBF1, TTC12, CA12, PGPEP1, MED10, LDLRAD3, TTLL4, SYNDIG1L, LRRTM4, CLIP1, CAMK2G, CDH4
Column: pyad057.nxml--Flanking_gene
Caption: that 6 out of 17 genes were directly associated with ion channel–related biological functions (**Table 5**)  GO and KEGG Pathway Analysis Showed that BA11 and BA25 Shared GenesaENSG00000089597ENSG00000117245ENSG00000118816ENSG00000127914ENSG00000145920ENSG00000148334ENSG00000156873ENSG00000160973ENSG00000167210ENSG00000168702ENSG00000170561ENSG00000175344ENSG00000181350ENSG00000183049ENSG00000183873ENSG00000184163ENSG00000196277

Genes (20): SCNN1D, ACAD9, LRRC43, GABRB1, MMRN2, CERT1, UNC5C, NOXA1, SLC29A3, SLC7A5, KLF17, SLC16A9, PTGES2, KIF6, PTGFRN, ATP10A, CARD11, TMEM88, ZIC1, HIPK4
Column: pyad057.nxml--Gene_symbol; pyad057.nxml--Ensembl_gene_id

Genes (11): AKAP9, CPLX2, FOXH1, PHKG2, LOXHD1, KIF17, C1QTNF12, LRP1B, CCNI, LRRC75A, PTGES2
Column: pyad057.nxml--GENE; pyad057.nxml--ENSG

Genes (21): OR2L3, UBXN10, MAP3K10, GBP1, CNGB1, OR6J1, NCS1, EYA4, ERCC6L2, C1orf21, TUB, CCDC34, CCL25, VEGFC, EFHB, GRHL2, BDKRB1, NSFL1C, ECM2, PITPNM3, COL4A2
Column: pyad057_suppl_supplementary_table_s1.xlsx-Sheet1-Unnamed_2
Caption: to the lncRNA family, which is associated with suicide and depression as epigenetic modifications (**supplementary Table 1**)  Click here for additional data file

Genes (22): OR6J1, NSFL1C, NCS1, TUB, OR2L3, C1orf21, CNGB1, UBXN10, VEGFC, CCL25, GBP1, EFHB, MAP3K10, PITPNM3, COL4A2, EYA4, OR2L8, ERCC6L2, ECM2, BDKRB1, GRHL2, CCDC34
Column: pyad057_suppl_supplementary_table_s1.xlsx-Sheet1-Unnamed_3
Caption: to the lncRNA family, which is associated with suicide and depression as epigenetic modifications (**supplementary Table 1**)  Click here for additional data file

Paper: PMC10726413
